Paper: PMC11145130
Gene lists read by software from the paper's tables and supplementary files (Rummagene). Names were converted to human gene symbols, whatever the organism studied; row order is not kept.

Column: CAS-115-1910-s001.pdf-8-Unnamed_0
Genes (20): AMER2 BMPR1A CBL CNTD1 DDAH1 FRMD5 GOLM1 HK2 NPTX1 PHC3 POLH RALBP1 RBM24 SYNJ2BP TANC2 TMEM74 TMX4 UBXN2B UNC5C UNC80
